Source: Rummagene, which extracts columns of genes from supplementary tables. Genes are given as human symbols even where the study used another organism, and not in the table's order.

Genes (7): IL10, IL17A, IL2, IL4, IL5, IL6, TNF
Column: 262_2024_Article_3723.nxml-Table_2-Cytokines; 262_2024_3723_MOESM1_ESM.docx-0-Cytokine; 262_2024_3723_MOESM1_ESM.docx-2-Cytokines

Paper: PMC11150366
